Paper: PMC5501869
Source: Rummagene, which extracts columns of genes from supplementary tables. Genes are given as human symbols even where the study used another organism, and not in the table's order.

Column: main.nxml--Locus
Caption: gene loci for which the posterior probability of association exceeded 0.9 are shown in **Table 2**  Independent Loci Having ℙ(γ=1|y)>0.9ANKRD26RUNX1MYH9GP1BBACTN1
Genes (5): ACTN1 ANKRD26 GP1BB MYH9 RUNX1
